Paper: PMC12524565
Source: Rummagene, which extracts columns of genes from supplementary tables. Genes are given as human symbols even where the study used another organism, and not in the table's order.

Column: ijms-26-09579.nxml-Table_1-Gene_Symbol
Genes (10): ZFYVE16 ACVRL1 ID1 SMAD3 BMP4 BMPR2 GDF5 TGFB3 TGFB2 DCN

Column: ijms-26-09579.nxml-Table_2-Gene_Symbol
Genes (8): GDF5 ID1 CCN2 TGFB2 TGFB1 SMAD3 BMP4 TGFB3
